Paper: PMC4340276
Gene lists read by software from the paper's tables and supplementary files (Rummagene). Names were converted to human gene symbols, whatever the organism studied; row order is not kept.

Column: 13045_2015_Article_108.nxml--Unnamed_0
Caption: and a negative control was also generated with unrelated RNA (K562/A02-NC) [see Additional files **1**]  The main genes up-regulated in NGDN knock-down leukemia cells K562/A02-KD compared with negative control cells K562/A02-NC (n = 3, P < 0.05)Extracellular signal geneIGF1RSignal transduction pathway geneAktPDPK1TSC1PKCIL1R1TOLLIPMAPK3NF-κB2STAT2Transcription factor geneELK1E2F1HSF1Cell invasion and metastasis-related geneFN1ITGAMVIMOncogeneRasJUN
Genes (15): ITGAM, JUN, PRRT2, HSF1, ELK1, IL1R1, MAPK3, TSC1, IGF1R, TOLLIP, E2F1, VIM, STAT2, FN1, PDPK1
